Gene lists read by software from the paper's tables and supplementary files (Rummagene). Names were converted to human gene symbols, whatever the organism studied; row order is not kept.

Genes (62): UGT1A4, CYP2C8, FABP1, APOA5, DTNBP1, LPL, CYP2D6, GNB3, GRM3, SLC6A2, CHRM2, HTR2C, FOS, HTR2B, CHRM4, FMO1, HTR1A, SLC6A4, HTR6, KCNE1, CYP1A2, SCN5A, HRH1, DRD1, ADRB3, CHRM1, TNF, CYP2C9, ADRA2A, KCNH2, KCNQ1, KCNJ11, HTR1E, DRD4, CHRM5, HRH2, GRIN2B, HTR1B, KCNE2, CHRM3, HTR3A, ABCB1, LEPR, BDNF, ABCC1, CYP3A4, CYP2C19, GSTP1, PON1, HTR2A, CYP2E1, COMT, HTT, RGS4, RGS2, APOC3, ADRA1A, HTR1D, HTR7, DRD3, LEP, DRD2
Column: v1.xml-Table_1-Gene

Genes (7): ABCC1, CYP2C9, LPL, CYP2E1, COMT, FMO1, GRM3
Column: v1.xml-Table_5-Gene; v1.xml-Table_6-Gene

Paper: PMC13546632
